Source: Rummagene, which extracts columns of genes from supplementary tables. Genes are given as human symbols even where the study used another organism, and not in the table's order.

Genes (25): CDH1, FAT4, TP53, CTNNB1, SMAD4, ATM, RB1, AKT1, TGFBR1, SMO, PDGFRA, GNAS, VHL, MCL1, SMAD2, STK11, TGFBR2, SMAD3, JUN, FGFR3, KRAS, PRKACA, NRAS, PIK3CA, RET
Column: pone.0174898.s004.xlsx-summary-Unnamed_1
Caption: often facilitated by a mutation of the KRAS oncogene in codons 12 or 13 (**S4 Table**)  Mutation profile summary of published pseudomyxoma peritonei next-generation sequencing (NGS) analyses.(XLSX)  Click here for additional data file

Genes (25): PAK1, PRDM1, IGF1R, MYC, PEAK1, POLE, CDC42BPB, GNAS, SMAD4, OXTR, EDNRA, AKT3, BCL9, ALPK2, CTNNB1, EP300, SETD2, ALPK1, ATR, SETBP1, KRAS, ACVR2A, ACVR1C, PDE3B, COL1A1
Column: pone.0174898.s001.xlsx-2-Unnamed_1; pone.0174898.s001.xlsx-2-Unnamed_2
Caption: Ninety-four most relevant variants detected with exome sequencing were validated using ultra-deep amplicon sequencing (**S1 Table**)  Validation amplicon sequencing results for each pseudomyxoma peritonei patient.(XLSX)  Click here for additional data file

Genes (5): KRAS, LTBP1, GNAS, ZMYM2, BCLAF1
Column: pone.0174898.s001.xlsx-201-GeneId; pone.0174898.s001.xlsx-201-GeneName

Genes (13): EP300, EDNRA, DUSP22, AKAP9, CARS1, ROCK1, ALPK2, PEAK1, KRAS, RYR2, TNFAIP3, GOLGA5, PRKAR1A
Column: pone.0174898.s001.xlsx-206-GeneId; pone.0174898.s001.xlsx-206-GeneName

Genes (8): COL1A1, PPP2R1B, ATR, KRAS, ACVR1B, TGFBR2, GUSB, PRDM1
Column: pone.0174898.s001.xlsx-210-GeneId; pone.0174898.s001.xlsx-210-GeneName

Genes (8): GNAS, ALPK1, KRAS, BCL9, TGFBR2, COL1A1, SMAD4, ATR
Column: pone.0174898.s001.xlsx-214-GeneId; pone.0174898.s001.xlsx-214-GeneName

Genes (8): IGF1R, CDC42BPB, SETBP1, RPS6KB2, KRAS, GNAS, BRAF, AMHR2
Column: pone.0174898.s001.xlsx-28-GeneId; pone.0174898.s001.xlsx-28-GeneName

Genes (9): IGF1R, GNAS, DUSP22, SMAD4, PEAK1, ATR, KRAS, BUB1, SETD2
Column: pone.0174898.s001.xlsx-29-GeneId; pone.0174898.s001.xlsx-29-GeneName

Genes (22): BCL9, CDC42BPB, ROCK1, MAP2K2, ALPK2, SETD2, PRDM1, SETBP1, BUB1, BMPR1B, MAPK8, ACVR2A, CNGB1, PEAK1, KRAS, AKAP9, MAP2K1, GRIA2, PIK3R1, PRKACA, ALPK1, RAPGEF2
Column: pone.0174898.s001.xlsx-31-GeneId; pone.0174898.s001.xlsx-31-GeneName

Genes (140): NUP214, DNM2, GPR148, CYP19A1, HIPK2, MAP3K6, PLK3, EDNRA, DDX5, CLK1, WNK2, PTEN, KALRN, ARID2, KRAS, FOXO4, PIK3R4, MYH7B, ASXL1, MYO15A, DENND4B, ACVR2A, INPPL1, ELP1, PDE3B, SPECC1, LIFR, MARK1, FUS, ALPK1, FGR, LATS2, AXL, NIN, PAK1, AP3B2, EML4, PDE4DIP, SGK1, NRK, PATZ1, FBXW7, EXT2, PTK2B, CYP4B1, ITGA1, IDH2, OXTR, ALK, CDC42BPB, PHF20L1, ITSN1, TSHR, PEAK1, AFF1, MAGEA3, IGF1R, KAT6B, MCF2L, SMAD4, SFPQ, SLC7A7, TCF7L2, ACVR1C, TBCK, SYNE1, CDK13, EBF2, ATP2C2, NACA, PRDM1, ALPK2, DNAH1, STK40, COL1A1, EP300, NF1, ARID1A, PDCD1LG2, F2RL3, MAP3K1, SETBP1, CDH11, CDK16, MAPKAPK5, COL9A1, RB1, SAP25, TOX, REL, TBL1XR1, DICER1, DCHS1, SMG1, PPM1J, MTOR, FBXW2, FHIT, ZNF292, PEG3, RLBP1, NF2, NAA30, SYNE2, MPL, FLCN, NEK9, CTNNB1, MECOM, KDM5C, P2RX7, CLTC, GNAS, POLE, FOXP1, SETD2, TASOR, EBF1, ZAN, ATR, EGR2, TET1, ADGRV1, ECT2, MSI2, LRRC30, TBL3, DYRK2, WDR90, SLK, RYK, MYOD1, FBLN2, MAP3K8, MYC, AKT3, BCL9, STAT3, GLI2, TCF12
Column: pone.0174898.s002.xlsx-2-Unnamed_1; pone.0174898.s002.xlsx-2-Unnamed_4
Caption: were selected since it showed high enrichment in pathway analysis (Bonferroni corrected p-value 0.001; **S2 Table**)  Exome sequencing results for each pseudomyxoma peritonei patient with pathway analysis results.(XLSX)  Click here for additional data file

Genes (31): FLNB, HMCN1, CFAP46, BCLAF1, PCDH15, LTBP1, ZMYM2, AMOT, DLGAP3, ZNF182, OR10J1, SLC12A5, C4orf54, PPFIBP1, ACAP1, NEGR1, GNAS, MYO18B, ZCCHC13, NBPF1, PRKCA, DDX6, RNF8, CCDC120, GABRB1, ATMIN, ALDH1A1, PRPS1L1, DCX, PIK3CA, CTBS
Column: pone.0174898.s002.xlsx-201-Unnamed_1

Genes (30): PRKCA, CFAP46, LTBP1, PPFIBP1, MYO18B, ZMYM2, AMOT, NBPF1, PIK3CA, FLNB, DDX6, DLGAP3, CTBS, HMCN1, RNF8, ACAP1, ALDH1A1, CCDC120, ATMIN, PCDH15, PRPS1L1, GNAS, ZNF182, GABRB1, BCLAF1, NEGR1, ZCCHC13, OR10J1, DCX, SLC12A5
Column: pone.0174898.s002.xlsx-201-Unnamed_4

Genes (13): THBS1, TTBK2, SAGE1, ANK2, NDST4, EMC2, BCLAF1, TDRD9, KRAS, PRKCQ, MAP2K6, HK2, GPR45
Column: pone.0174898.s002.xlsx-202-Unnamed_1; pone.0174898.s002.xlsx-202-Unnamed_4

Genes (54): CARS1, PQBP1, TFB1M, AKAP9, DOCK1, ALPK2, VPS33A, PGR, RBFOX1, SACS, MDGA2, SNTG1, MICAL3, YEATS2, JADE3, SLITRK2, OBSL1, PRR35, GOLGA5, CHORDC1, EDNRA, AADACL3, PRDM16, CHD2, PRKAR1A, PRPF38B, LSM14A, SLAIN1, SUZ12, TECTA, ARID4A, NMT1, ROCK1, ANKRD34C, ATP13A5, COL27A1, LRP12, FRMPD4, SLC6A17, PEAK1, NDN, OR4D5, EPHA5, HMGA2, RYR2, EP300, CDH6, TSHZ3, TNFAIP3, PXN, LARGE1, CPA4, DUSP22, TDRD5
Column: pone.0174898.s002.xlsx-206-Unnamed_1

Genes (55): SLITRK2, SACS, DUSP22, TNFAIP3, RYR2, OR4D5, YEATS2, ATP13A5, LRP12, CPA4, FRMPD4, MICAL3, SLC6A17, CHORDC1, TDRD5, DOCK1, SUZ12, HMGA2, EP300, CHD2, GOLGA5, EDNRA, TFB1M, VPS33A, AKAP9, PEAK1, PQBP1, CARS1, CDH6, ARID4A, TSHZ3, ANKRD34C, PGR, EPHA5, PRKAR1A, PXN, TECTA, SLC25A10, SLAIN1, NMT1, MDGA2, LARGE1, RBFOX1, ALPK2, NDN, SNTG1, AADACL3, PRPF38B, ROCK1, OBSL1, JADE3, PRR35, PRDM16, COL27A1, LSM14A
Column: pone.0174898.s002.xlsx-206-Unnamed_4

Genes (20): CAMTA1, TGFBR2, MLLT10, PDHA2, PPP2R1B, KIF2B, KRAS, PRDM1, COL1A1, TRRAP, TPO, FBXL5, GUSB, ACVR1B, ATR, ERC1, DGKB, MAST2, ADGRB1, MXRA5
Column: pone.0174898.s002.xlsx-210-Unnamed_1; pone.0174898.s002.xlsx-210-Unnamed_4

Genes (16): ACO2, ATR, HTT, RIPK2, NT5C2, PRKG2, CDK2AP2, PLK4, ALPK1, TGFBR2, CHRM4, BCL9, GNAS, SMAD4, CHEK1, LDAH
Column: pone.0174898.s002.xlsx-214-Unnamed_1; pone.0174898.s002.xlsx-214-Unnamed_4

Genes (48): NR1H4, ATIC, AMHR2, NPNT, FUBP1, CILK1, CSNK2A1, TBC1D9B, FAM227A, RNASEL, ST8SIA6, CDC42BPB, RPS6KB2, IGF1R, TMPRSS4, KRAS, SEMG1, PIDD1, LMTK2, HSD17B6, CDC42BPG, COQ8A, BSDC1, MINK1, ADGRB1, TLK2, SLC6A9, SPAG1, BRAF, CHRNA4, SMC3, BSN, SETBP1, RYR1, PRDX4, FAU, MAPK13, PRKCE, TNN, TAF1, PLK3, TFRC, NOTCH1, GNAS, RUNX1T1, FLI1, JAZF1, MEN1
Column: pone.0174898.s002.xlsx-28-Unnamed_1; pone.0174898.s002.xlsx-28-Unnamed_4

Genes (73): AP5S1, DDR2, DOC2A, PPARG, HNRNPA2B1, P2RY4, MYH1, CSNK2A1, STAT5B, PATZ1, SHC1, SZT2, JAKMIP2, PTPRS, UBR5, SLC16A2, FBN2, CLTC, HTT, CHD7, DUSP22, KCNT2, LRCH2, TEX14, PEAK1, SETD2, NETO1, CDC42BPA, TCF23, NUP98, PRKD3, SF3B1, PCLO, MDM2, ATR, GPR12, BUB1, CD1E, TET2, ROR1, CAMTA1, ARHGAP26, KAT6A, MDM4, VTI1A, OR8B12, DEK, C8orf34, CBLL1, MAST4, CRHR1, SMAD4, IGF1R, TTN, CDC73, KRAS, DSCAM, DSEL, OR4M2B, ARHGEF12, HACE1, CYB561, SMPD1, KCTD8, TTK, GNAS, DAPK1, GRID1, LRIG3, F8, NSD3, MUC4, KLHL26
Column: pone.0174898.s002.xlsx-29-Unnamed_1

Genes (73): ARHGAP26, PPARG, NSD3, GRID1, SETD2, TTK, DSEL, BUB1, CAMTA1, NETO1, MAST4, JAKMIP2, PEAK1, NUP98, VTI1A, HNRNPA2B1, ARHGEF12, KRAS, DEK, PTPRS, P2RY4, OR4M2, DAPK1, C8orf34, CDC73, PATZ1, CLTC, F8, TET2, SLC16A2, TTN, SMPD1, CDC42BPA, LRCH2, IGF1R, DSCAM, AP5S1, HTT, MDM2, TCF23, KLHL26, KCNT2, MUC4, SMAD4, KAT6A, STAT5B, CHD7, CD1E, SF3B1, SHC1, ROR1, CYB561, CRHR1, CBLL1, HACE1, OR8B12, DUSP22, MDM4, DOC2A, MYH1, CSNK2A1, LRIG3, PCLO, PRKD3, GNAS, UBR5, GPR12, KCTD8, DDR2, TEX14, FBN2, ATR, SZT2
Column: pone.0174898.s002.xlsx-29-Unnamed_4

Genes (163): PMS1, EP400, CLK3, MAPK8, PRKCZ, KDSR, TAOK2, PBX1, FOXJ2, PRKG2, HIPK1, KCNJ5, KAT6B, INTS2, SETD2, MAP3K12, TTL, SALL3, JPH2, NRK, KIAA1549, EPHA1, TELO2, HNRNPA2B1, CEP85L, MAP4K4, MAP3K8, MAMDC2, MAP2K1, IKZF1, TRIB1, INSR, MYD88, ARHGAP26, MINK1, PDE4DIP, PARS2, KIF19, SETBP1, TOP1, CSNK1E, ETV6, NRG1, EPHA4, NEK1, MAST2, CDKL5, PICALM, SIDT1, MAPK13, BCL11A, BUB1, CDC42BPB, NTRK1, PTCH2, MYB, RPS6KL1, TNFAIP3, MUTYH, RC3H1, CYFIP2, PGGHG, ALPK2, CDK20, SLC27A3, MED12, RAPGEF2, FAT3, NPM1, SGK1, AFF3, SLC22A11, DYRK3, WRN, DSCAM, MPL, RABEP1, SEPTIN6, PRKACA, HUNK, ACVR2A, USP48, MAPKAPK2, MARK2, CMTR2, PBRM1, GOLGA5, DCC, NEK9, PCSK7, PIK3R1, PHYKPL, ALPK1, DDR2, ZNF227, PRKDC, ERCC3, PEAK1, MAP4K5, SEC31A, EPHA2, BMPR1B, EPB41L1, KNL1, BRD3, ERCC4, GRIA2, AFF4, GRK5, MAP3K13, TYRO3, STK17B, TRRAP, CDK19, FLI1, BTK, STK36, CARS1, OXSR1, BCL9, PRDM1, ACSL3, CAMKK1, RGS21, TEX15, CNGB1, USP40, MAP2K2, DAPK1, SPEN, ASXL1, PGLYRP3, PCM1, KMT5B, ZMYM2, EIF2AK4, MAPK14, IRF4, NUP98, SUFU, LIMK2, NF1, TENT5C, ZNF831, UBR4, TENM3, KALRN, PRKD1, TRIM17, AKAP9, NEK11, MAPK7, ENTR1, ITGAV, FAM47C, LAMP3, MYPN, GPHN, PELP1, ROCK1, NIN, WNK1, GUCY2F
Column: pone.0174898.s002.xlsx-31-Unnamed_1

Genes (164): MAPK14, PIK3R1, ACVR2A, PBX1, SUFU, GPHN, PCSK7, SEPTIN6, EPHA1, KDSR, TENM3, MAPK13, RAPGEF2, PMS1, PEAK1, MAMDC2, MPL, CDK19, CSNK1E, GRIA2, ARHGAP26, AKAP9, PTCH2, MUTYH, MYD88, CLK3, MAP3K12, NRK, CARS1, ZNF227, DSCAM, UBR4, MAPK8, SLC27A3, KNL1, SETD2, TELO2, PHYKPL, CAMKK1, CDK20, AFF3, MAP2K1, CEP85L, MED12, ZNF831, PRKCZ, EP400, ALPK2, MAP4K4, PRKG2, ERCC3, ENTR1, MAP3K13, DAPK1, TENT5C, NIN, SLC22A11, DCC, PCM1, WNK1, CDC42BPB, MAPKAPK2, RABEP1, NUP98, FAM47C, NEK11, BCL11A, RGS21, TNFAIP3, KALRN, ERCC4, NRG1, ITGAV, ROCK1, EIF2AK4, PRKD1, HUNK, PBRM1, INTS2, NF1, DYRK3, IKZF1, KCNJ5, HNRNPA2B1, MAST2, USP40, SETBP1, LAMP3, SALL3, ETV6, FOXJ2, CNGB1, MAPK7, MARK2, MLLT6, TRIB1, BUB1, STK17B, MYPN, EPB41L1, LIMK2, BTK, TAOK2, PGGHG, INSR, BRD3, BMPR1B, ACSL3, ASXL1, GRK5, CDKL5, MAP2K2, SIDT1, CYFIP2, KAT6B, NTRK1, IRF4, ZMYM2, SEC31A, OXSR1, SGK1, TRIM17, TOP1, PRDM1, KIAA1549, TYRO3, USP48, MAP3K8, MAP4K5, ALPK1, TTL, MYB, BCL9, RC3H1, EPHA2, JPH2, HIPK1, FLI1, WRN, STK36, NEK1, PELP1, KIF19, TEX15, FAT3, GOLGA5, PRKACA, PDE4DIP, TRRAP, DDR2, NEK9, EPHA4, KMT5B, PARS2, RPS6KL1, PRKDC, NPM1, PGLYRP3, SPEN, MINK1, GUCY2F, AFF4, CMTR2, PICALM
Column: pone.0174898.s002.xlsx-31-Unnamed_4

Paper: PMC5398530
